Paper: PMC6705771
Source: Rummagene, which extracts columns of genes from supplementary tables. Genes are given as human symbols even where the study used another organism, and not in the table's order.

Column: pcbi.1007239.s005.docx-0-gene1
Caption: **S5 Table**  Fusion tokens identified by ProtFus for 100 PubMed IDs.(DOCX)  Click here for additional data file
Genes (69): AGTRAP ACTN4 FGFR1 CIC ALK CREB1 ETV6 JAK2 ABL1 FRYL AKAP9 CREB3L2 CRTC1 JAZF1 HMGA2 CLTC WDCP ELL CDX1 CCDC6 CNBP ATIC DDX10 DDIT3 ERG ETV1 COL1A2 ACSL3 BSG CTNNB1 EPC1 CDK6 ESRP1 EZR HAS2 ERC1 KIF5B BCAS4 BRD3 CREBBP EIF3E BRAF FGFR3 GOPC CHCHD7 ASPSCR1 HOOK3 CDH11 CREB3L1 AFF1 ATF1 CANT1 AGPAT5 BIRC3 BCR CCND1 FOXO1 CRTC3 EWSR1 DAZAP1 DDX5 ACTB ARID1A COL1A1 CD74 BRD4 HEY1 FIP1L1 ANKHD1

Column: pcbi.1007239.s005.docx-0-gene2
Caption: **S5 Table**  Fusion tokens identified by ProtFus for 100 PubMed IDs.(DOCX)  Click here for additional data file
Genes (69): TACSTD2 BRAF ETV1 JAK2 PCDH1 POU5F1 PAX5 NUTM1 WIF1 FGFR1 YY1 CLTC PPARG ALK WT1 PHF1 KLC1 MEF2D ETV4 TACC3 CARS1 LPP SMARCA5 GLI1 FN1 IRF2BP2 NFATC2 RAF1 PDGFRA ZNF384 CLCN6 NFIB NFIX ETV6 FAM131B RUNX1 MAST2 PATZ1 NUP98 SUZ12 NR4A3 EWSR1 DUX4 USP6 PAX3 ROS1 MALT1 FLI1 KMT2A MSN MAML2 FUS TFE3 MCPH1 NTRK3 SP3 KAT6A ITPR2 FEV EML4 BCR RSPO2 RET BCAS3 PDGFB PBX1 NCOA2 TACC1 PLAG1
